Gene lists read by software from the paper's tables and supplementary files (Rummagene). Names were converted to human gene symbols, whatever the organism studied; row order is not kept.

Genes (15): SLC25A4 SLC25A6 SLC25A14 SLC25A12 SLC25A5 SLC25A3 SLC25A22 SLC25A10 SLC25A11 SLC25A1 VDAC1 SLC25A20 SLC25A13 UCP2 SLC25A33
Column: 12967_2025_Article_6976.nxml-Table_5-Symbol

Paper: PMC12532930
